Gene lists read by software from the paper's tables and supplementary files (Rummagene). Names were converted to human gene symbols, whatever the organism studied; row order is not kept.

Genes (1653): IGLL1 ACP1 CCDC170 TCEAL9 ALDH4A1 BTN3A2 STMN1 CEACAM4 RGS10 STAT1 PARP14 TRIO NPL LHFPL6 ME1 LTBP1 CD163 BTN2A2 ANGPT1 MAN2A2 MTHFD1 CD28 TDRD6 XYLB IL10 RLIM SURF4 MGAM CYB5R3 PRORP FCGR2A TFB1M RNF24 C2CD2 FOLR3 FAM107B SYT17 STK17A TC2N AGFG1 IL1R1 CMSS1 FPR1 CALM3 LAMTOR3 CST7 FCMR ARHGAP18 SLC1A4 SRSF8 CEACAM1 MINDY2 CKS1B C3AR1 ST6GAL1 MMRN1 DGLUCY CD101 ENDOD1 IL18R1 MOV10 IFI44L ZNF438 TAL1 SELENBP1 C1QA NFATC2IP GSTM3 NCK2 IL1R2 GTF2E2 CYP2U1 DDAH1 DNASE1L3 ABRAXAS1 MCEMP1 TSC22D1 ITGAM CCDC50 H2BC11 ZNF618 CCT6B FECH THG1L COLGALT1 STING1 CEBPB SLC26A8 SH3RF1 BEND7 DCAF4 OLFML2B DNM3 SLC18A2 MYL9 P2RY10 EIF4E3 PLIN2 PROK2 HLA-DPA1 SEC24A ASPH BACE1 DEFA4 EIPR1 COL10A1 DNPEP CX3CR1 POLR1E MXI1 RHOBTB3 PTK2 ACACA PDIA6 POP1 CTDSPL MXD1 SLC9D1 RBPMS2 PDE4D LAIR1 NEDD4 MRPL1 HSPH1 LDLR CAMP GBP4 SBNO2 SEMA6B OXTR EPB41L2 BZW2 STX3 ABLIM3 SLAMF7 ITPKC ZFAND1 CREG1 ACSF2 LGALS2 LETMD1 LIPH PHEX MT-ND2 CYP4F2 MSMO1 BCL3 PIK3R3 PRELID2 SH2B2 SPRING1 FAM151B KPNA5 CXCL10 MKNK1 HP KCNJ15 SERPINE1 ADRB1 GP1BA ZBTB24 SPX WWC3 AVPR1A C1QB CABP5 NT5M TRAP1 LNPK PSPH TXNDC9 LIN7A PSMC6 UBASH3B TSPAN9 DST MT-ND1 RHOBTB1 SOCS4 RRP15 ZBTB10 HAVCR2 TLR2 ABI3 EPSTI1 SH3BP5 ID2 GRK5 VWA5A TRAPPC3L HIP1 TFPI TP53I11 IGF2R UBE2O CLEC10A TMEM144 ANPEP GTPBP2 WDFY3 PEAR1 SMPDL3A UPP1 BMP6 IRF4 PID1 TESPA1 GUCY1A1 ATP2B4 ALKBH8 AMPD3 OLIG1 C1orf54 INPP4B PARVB CD63 KIFAP3 RSU1 PCYT1A ITGA4 USP13 CALCRL ATP2A3 STOM PRXL2A HYCC2 TIFA UBE2D1 ALPK1 LDHB ITGA2 CCDC126 MYO1C NAP1L1 MERTK PLGRKT GGCX PPIC APBB1IP GNB5 BMX GM2A GRK4 PHACTR1 ARG1 TREML2 PLIN3 LIPA PADI2 PAWR FAM162A MINDY1 TUBB1 WARS1 HGF CARS1 TTC7B CAVIN2 CD74 NECTIN2 PXDC1 MTMR11 SQLE KLRB1 NIBAN3 ENTPD7 GALM TFAP4 FLNA KCNJ2 CLEC1B CYP19A1 TMEM255A MPZL2 HERC2 CA1 SATB2 PGM2L1 LRPPRC CHIC2 LIMS3 PXN PDSS1 IMPA1 B3GNT2 MMP8 TMEM40 PCYT1B MMAB PBX1 MRPL52 TRERF1 PHC2 GCA MARCO RWDD2B NCOA7 TMEM14A IGF2BP2 PCSK5 GPR34 MARCKS ROPN1L IL1RN FMN1 KCNMB1 HERC5 CTSW EPB41L3 ULK2 TGFBR3 TMEM158 CD96 RAB33B ABCA1 IFI44 TFDP2 EPB42 ALMS1 UXS1 MBNL3 LILRB1 PLD4 HRH2 ARG2 SSH2 HNRNPDL AIG1 PCBD1 GMFB PFKFB3 FRMD3 PAQR7 ABCE1 THAP5 CACNA2D3 NRGN ST7 DDIAS CD1B PARD3 OAS2 ZC2HC1A TTLL7 HCK MTARC1 CDK14 DSTN EEF2K CD99 GLT1D1 PLEKHG2 HLA-F TIMP1 CCNB1IP1 FARP2 RUNX3 COCH ITGA2B ANKRD22 BTLA CSTF3 SEC22C NPRL3 NISCH TRPC6 MMP25 FANCL ANKS1A STARD4 CCNG1 KIF3C F2R BTBD10 GBP1 POLR3E C17orf75 AMPH MCTP2 PABPC4 TRMT10A H2AC6 ABHD12B NCF1 SLC22A15 FLVCR2 MED12L ZNF703 NRG1 C9orf85 FBXO22 SGTB LMBRD2 ALAS2 PER3 CD4 CINP QRSL1 TWF1 RHCE ITGB3 RFC3 POLD2 BNIP3L ACSM3 BMAL1 CEP44 CLU SNCA NDEL1 FCAR CYB5R2 NRP1 AAK1 NT5C3A FLNB GBGT1 ALDH1A1 GRB14 LDHA TGFB1I1 METTL9 GAS2L1 HNRNPLL PDK2 SLC35D3 CASP5 IPPK DNAJC5B TPM1 PTGFR AQP10 RSAD2 WDR49 SELL ING5 TSPAN14 LBH DENND11 MAX SHKBP1 METTL13 GSTM5 BATF USP53 KLHL2 ARMCX1 SLCO4C1 CDKN1C NFIL3 KMT5A HMGCL OFD1 PTPRS FUCA1 FHL1 CDC7 CSF1R RPH3A RTN1 SLC35D2 HMGB2 PI4K2B CHCHD7 APMAP SYTL4 EMB SUCNR1 ABTB3 EDNRB AGBL5 ELOVL7 CAMK2D CD226 EPM2A TMEM51 NCF4 EFHC2 DRAM1 ABI2 RUFY1 FPR3 FBN2 TMED8 BCL2L1 TTI2 RFK ABHD5 SLC1A3 MLLT3 HMGN1 GCLM TNFRSF10C PFKM CMC2 TLR1 LILRA5 RHOT1 MTMR2 ACVR1B IRF1 BAG4 ECHDC3 GFM2 ACSL1 PIK3R6 C1QC PRSS50 PRTFDC1 YIPF1 MCUR1 RHOF SAMD8 AFAP1L2 NAAA CTSO DSC2 GGH SDC2 VSIG2 HSD17B7 MCM3 ADAM9 TMT1B MOSPD2 CTSD NR4A1 ATP13A3 TMOD1 ZDHHC3 SIGLEC12 FAM20A LAMC1 ZFAND3 ACP3 GHRL CD151 RETN PEA15 BUB1 NID2 GPR160 ADCY3 EPAS1 TCN2 ECM1 BATF3 SET PNPLA1 MYLK ACOT7 RSPH9 SYNM NIT2 IFIT3 FAM135A FNBP1L MMP9 DUSP5 GFRA2 H2BC12 LMNA TECPR2 UBFD1 MLLT1 SLC25A44 DBP TMOD2 ATG4A ANKRD34B FBXO9 CDC42EP2 LRRTM2 VPS13A CCDC92 PRCP GSTM1 TNRC6C GPER1 PGAM4 ST6GALNAC3 C9orf78 HSCB FPR2 ZNF507 CFLAR DYNLL2 TMEM260 TJP2 C1orf198 PNPT1 TCF7L2 TBL2 PDGFA FAR2 PLAAT4 ABCC4 CORO2A SEZ6L PRKACB SIDT2 METTL4 STON2 SLC41A2 HORMAD1 IL18RAP SLC39A8 IDH1 TPST1 H2AC14 RSPH1 AHSP MT1X TXNIP TGFB2 DAP ANO10 TMTC1 OAS3 STAT5B APCDD1 SH3GLB1 ARID5B TSPYL2 SH3PXD2B CDH6 HPSE SLC16A7 GNAZ C1orf115 LXN PRKCQ VAPA SULT1B1 TCF4 RGS6 CNN1 FKBP5 SASH1 ARHGEF12 SLC15A4 KIF2A RAB13 PDIA4 TPK1 HDAC9 TRMT6 DNM1 NLRC4 TCTA BCL6 F2RL3 ANAPC1 TMSB4Y WASF1 TMEM45B TMEM39A VNN2 NOPCHAP1 STAP1 ZC3HAV1L CALML4 SRPK1 HADH TPPP3 E2F2 SSBP2 ARFGAP3 BTN3A3 ZNF189 ACOX2 SERPINB1 PCYOX1 PDGFC IL4R C11orf21 FKBP11 SH3TC2 AFF3 OPHN1 ALOX12 DGAT2 MYC TEX9 MAP3K7CL ADGRD1 GRAMD1B LCN2 CALHM6 GZMA ELP2 ACCS IFIT1B KIAA0040 CYSLTR1 RBPJ SYNJ1 TNFRSF21 RASL11A NCAPD3 H2AC11 ABL2 HABP4 FKBP1B AARSD1 STYXL1 SEMA4B GPR84 ACER2 E2F1 HSDL2 ENHO TDG SAMD3 RFX5 PTX3 GASK1B MLLT11 ERP29 S100A9 MAP4K5 NIBAN1 PLA2G12A MYO7A PPP1R3B LYVE1 XK VIL1 DPY19L3 KLRD1 ASGR2 DHRS9 PDE7A MGAT4B NEU1 GYPA HOMER2 SLC40A1 SLC25A24 H1-2 CCDC9B LGMN WEE1 ANKH OLFM1 MAPK14 CD83 ADM MOB3B FAM217B CANT1 SIGLEC9 MMD MTMR3 UPF3A ST3GAL3 LZTFL1 ZNF706 CCDC88C KLHL8 LDLRAP1 BCAT1 PXK GK5 PRIM1 RRM2 RHD SAP30 DMTN PLCL1 GSKIP MMP1 ARRB1 CLEC4C MPO GPR42 ZNF367 DGKH MAOB RNF141 PABIR2 NPM1 CCL2 LRRCC1 FUT8 RNF146 H2BC15 STK32B HYI MLC1 GAS7 RALGPS2 CDK5 CXCL1 DCAKD INTS9 ITGB1 TUBGCP5 FBP1 MIS18A IRF2BPL TRANK1 GALNT2 EVL PGM1 BTN3A1 CTSG SLC24A3 SMC2 KDM2B CMKLR1 APOL6 PCSK6 HLA-DRA FAXDC2 SERPINF1 PLA2G4A ITLN1 PSMB5 SLC38A1 DOCK10 AQP9 SCGB3A2 PXYLP1 CHSY1 PPP4R1 CHN2 TOMM40L FCGR1A BEND2 JUP RNASE2 CDH26 CD247 SERPINE2 MAP1A SIGLEC1 ZNF346 ENTPD5 ANK1 FCER1A GRB10 FSTL1 BRIX1 ZBP1 SPN TMEM63B UBE2J1 CTTN CARS2 MMUT PEX19 TLN1 GNA15 LSMEM1 ENG GPX4 TXNDC16 PPP2R1B RBMS1 MSRB1 MAP2K6 PIGM MYOM1 SAMD14 ARL3 P2RY14 JADE2 TAS2R40 SAMD4A MAPRE2 HLA-DOA TSPAN5 NEGR1 INSIG2 LONRF3 CRK LETM2 THEM5 CACNB4 POLR1A CEMIP2 LONRF1 TYMS ARL14EP CA13 PRKX PLB1 MSL3 KCNH7 SPRED2 RIMKLB YIPF5 DOK3 OAT RNASE1 FAM117A POLR3G ALDOC RASA2 ATP1B1 CD1E LAPTM4B TSHZ3 NCKAP1 PRDM10 SCD MTHFD2L TBC1D4 SPATA6 USB1 TRIM58 TBX21 YOD1 MRTFB RPAP3 CTSL HDAC4 JPT1 SPTB S100A12 AKAP1 FAM89A TRAPPC6A IFIT2 TSPAN33 RALGAPA2 COBLL1 CTSA PRKAR2B PRR11 SLA2 COMMD3 LYPD2 TARS3 HAUS4 TSPAN18 RHOC PAICS NDST2 SERPING1 HLA-DMA UBE2E3 OSBPL1A SLC4A1 CSNK1A1L TENM1 GP5 SPECC1 KCNA3 TPM4 PTGS1 PKIG SLC24A4 SHQ1 PPARGC1B LITAF ACVR2A EIF2AK1 ABHD4 TGFA NUB1 NDUFAF3 SRGAP1 RAB27A ATL1 CPEB4 USP18 TMEM64 TRNAU1AP TSPAN2 PPP1R3D BEX3 VCL VDR CSTF2T GPR174 RNF175 CDC6 ESAM PRL THBD TMEM273 EBPL IRAG1 RNF11 ZNF319 ADAM19 IRF2BP2 TMEM120A SGMS1 DOK6 GNGT2 GCSAML RGL1 CDC26 MTSS1 POLA1 C3 MTURN DDX60 MT-ND6 TRIB2 CFAP161 STEAP4 ANO2 FKBP4 CEBPE MAP1LC3A TRPV2 GYG1 EAF2 SMOX VWF VEPH1 SOCS3 DTX4 NAV1 FAM111A SEC24D VAV2 NDUFAF1 SLC22A16 RNASE3 NR1D2 OSBP2 MIDEAS SERPINB10 NFATC2 MPZL3 S1PR1 S100P RAB6B PITPNM2 ASB1 PSME2 RNASEH2B DNAJC3 CD82 COL6A3 CNNM3 CSTF2 ARHGAP29 MGLL ATF4 TMEM106C TSPAN13 CRELD2 HBQ1 IFNAR2 MPHOSPH6 TIPARP SSBP3 BST1 NARF TCL1A FADS2 PARP12 RRN3 EHD3 POU2AF1 FBXO38 NOP56 ACRBP UST MEF2C PRUNE1 SMAD3 CAV2 TMEM185A SAV1 SLC36A1 OSTM1 CARD6 COASY THAP2 PAG1 DNPH1 ZNF664 YWHAG P2RX1 CYSTM1 MFAP3L IDI1 CD55 SLC8A3 SPATA1 ACSL4 ALPL PDLIM1 GET1 STAB1 MANSC1 IFIT1 RFLNB PRKCA CMTM5 ALG6 PDE5A MEIS1 AP1S2 AASDHPPT PIM2 KL TENT5C FZD5 ZC3H8 PLAC8 DDX10 PRKG1 STAT4 CNPY4 TLR4 CHST7 APOBEC3B PAM MITF ABHD14B ZNF302 GPRIN3 RNASEL PPP1R14A CRYM KLF10 RNF125 PGD CCDC167 JUN DOP1B HK3 FAM114A1 SLC36A4 ARHGAP10 KCNE1 MCM6 SGMS2 HLA-DPB1 DHCR24 SLC12A2 CCRL2 ABLIM1 KBTBD8 CD244 RSPH3 PEBP1 CTNNAL1 IGF2BP3 PTGER2 SYT11 MAN1A1 MAP4K2 TRIM71 TJP1 LILRA4 RNF149 PKHD1L1 LOXL3 ITGA6 DBN1 MANF GZMH NDRG2 DNMT1 NFE2L3 SERPINI1 HJURP BUD23 TBC1D9 PLA2G4C PECR SFMBT2 RCBTB2 WLS RASA3 GNAO1 USP36 JAM3 PGS1 ETHE1 TMEM71 ZFYVE16 AHNAK FTH1 MTHFS SLC28A3 PROS1 SCIMP NFIX CNIH4 ACER3 PVALB CFAP68 CNNM2 KIF1B BAG3 CYP4V2 TBC1D14 HERC6 DPEP2 CLEC6A ITGB5 LPCAT3 ARHGAP12 HPR HGD CMPK2 SPINK2 CDC42BPA MTARC2 TRMT2B WDR54 PGRMC1 S100A8 ZNF185 ENO2 CDHR1 AGPAT1 MPIG6B ADA WIPI1 CEP41 GATB EEPD1 BCL2A1 LGALSL NIBAN2 GBP5 SEC23A ISCA1 KREMEN1 NID1 ANXA6 HSPB1 ECT2 TTC27 QPCT SH3BGRL2 EPS8 TOM1L1 CD34 ARL4C SLC38A12 MYB TLK1 CETN2 TIMM21 LANCL3 TRIB1 TREML1 PYGL CXCR4 ARHGAP21 CLTCL1 SLC26A2 NENF CISD1 ZCCHC17 NSUN7 TMEM63A LRBA ZNF366 GSE1 GRAP2 HIBADH NDC1 KANSL3 HSPA1L GBP3 MAFB TTYH2 CEP19 PLD1 NFAT5 LRP8 PSD3 BASP1 CKAP2 NSMCE4A ISCU CD1A TARBP1 TBC1D2 PLSCR1 CEACAM8 PLAAT3 ITM2A MAST2 PALLD TP53 AKAP7 HINT1 MAP3K8 DACH1 ELK4 IDH3A ABAT ZMAT1 SELP BIRC3 TMED5 BBOF1 DCPH1 DNAJA4 KLRF1 PPIL1 SLC14A1 SSX2IP RAB3IP TDRD9 MCOLN2 CCR2 MAST4 FXN CHORDC1 BEX4 PCNX1 NCBP2L CALR ANKRD35 TMEM268 SAMSN1 DPY19L1 ARF4 STRIP2 FLOT1 F13A1 MAPK13 PREPL ST8SIA6 NAT10 MAP3K6 ANXA3 LMNB1 ZNF385D F5 CD1C UBB ZBTB16 CIITA H2BC17 NLRP12 SESN3 CLEC4D PES1 LIAS GNAS TLE3 CREB5 CPE MRC1 DYSF PCGF5 ST14 NSUN3 CTNS IL3RA GMPR PPP4R2 GNG11 DHX58 FERRY3 ADGRG3 CR1 PUS10 KLHDC8B TRMT1L SCCPDH MRPS33 SHOC1 ANO6 ATP6V1D MAP7 MTX1 RIOK3 ZDHHC20 MIMS2 GUCY1B1 HTRA1 XYLT1 GALK1 LILRB4 TDP2 MAK FCRL6 WASF3 SPARC GIPC3 POR TPM2 CXCL9 FGFBP2 DHFR VPS45 MAEA MRTO4 ACSL3 VAT1 SKAP1 SIGLEC10 ODC1 KBTBD7 TRAF5 TMEM236 CDC42EP3 HK2 EPB41 ADAMTS5 CRISP3 FAM117B TRIM25 CCR4 HLA-DQA1 HPGD TNFRSF10D NAT1 PDE3A FAH NDUFAF4 ATIC PYHIN1 CXCL5 LY6E RCN1 ST3GAL5 EGLN3 ZNF532 ITM2C PF4V1 RNF213 NANS ARHGAP6 SYT15 HPS4 LDLRAD4 FMNL3 SIPA1L2 CPLANE1 IFI27L1 ALOX5 B4GALT5 ZNF230 RNGTT ERI1 FANCA PPARG RASGRP3 AQP3 SETBP1 ADAM28 FHL2 CPVL MS4A4A GNG8 ELANE TMEM41B USP12 MS4A2 SLC11A1 NMNAT2 TRAF3IP2 MAP3K20 RFTN1 DPH5 ITGAL SLC37A3 MGST1 HSPA1B MGAT5 PTPN1 SLC31A1 TNFRSF17 ZNF222 ABCC3 REC8 PF4 DARS2 PLOD1 IQCE AGPAT5 FNDC3B TAMALIN PGK1 ASAP2 RAB37 DENND2D EFNB1 CD86 PHTF2 MYCL CCL5 STRBP PCGF2 PADI4 RP2 MRPS35 AKTIP LIMK2 ZDHHC9 TNIK LRIF1 SLC22A5 CCR1 SLC25A37 ETS2 HSPA5 MSRB3 NOCT PCOLCE2 TENT5A CETP GGCT FAM114A2 ATP10A PIM1 SCFD2 CAV1 IL10RB IGFBP7 PYCR2 NFE2 LDLRAD3 SMPD1 SPTY2D1 SERPINB2 SIDT1 ACTR3B HLX GPR141 LRRC27 SPACA9 CD9 SLC4A7 ATP8A1 GYS1 KCNMB4 CDKL1 OPTN RPP25 PRKAB2 H1-5 MYOF GLRX REXO2 RHOU MCM7 MINK1 HELB SCRN1 ACP5 CMBL GADD45A TCEA3 NAPEPLD MAP4K1 CLEC5A PTTG1 ADARB1 SLC7A5 SAMD9L TNFAIP6 SLA NEDD4L PLEKHO1 NABP1 MX1 ARHGAP24 NBPF3 CMTM2 XBP1 VNN1 EGF C1RL NAT9 CDK2AP1 BIVM OSBPL3 TBC1D13 MAP1B SLPI CDYL2 IFT38 ARHGAP17 CD38 ATP6V1C1 RASGRP2 TBXA2R JCHAIN MKI67 SLC38A5 PKIA SIGLEC7 NOB1 TAF13 SLC22A4 SH2D1B APOL3 SIAE GCDH TLR5 MPL HBM INTS2 ZFP36L2 FGF2 BCL11A NT5DC1 QSOX1 MYO10 TTC39B GZMB HYOU1 PCCA ABHD3 GNPDA1 PMAIP1 EZH2 GNLY PNMA1 ETFDH STK3 OSGEPL1 FMNL2 HEG1 CYP1B1 BLNK DHCR7 SCGB1C1 IFT74 ALOX5AP MOB1B APEX1 IRS1 CHD7 KLF12 ZMYM3 COX15 CPD IFI6 NKG7 LY96 GFI1B IRAK4 PLA2G7 ARHGAP22 GAS6 H2BC21 GALNT3 TSPYL5 CALD1 PLOD2 GPSM2 CHI3L2 SLC9A7
Column: 41540_2019_116_MOESM2_ESM.xlsx-gene_cluster_information_human-gene_name
Caption: with a distinct EI-varying pattern. We found 145 such modules based on AIC. Table **S1**  Supplementary Table

Paper: PMC6789114
